Paper: PMC4911876
Source: Rummagene, which extracts columns of genes from supplementary tables. Genes are given as human symbols even where the study used another organism, and not in the table's order.

Column: jcav07p1088.nxml--Gene_Symbol
Caption: Table **1**  Summary of differentially expressed genes associated with amino acid biosynthesis in the transcriptome of nasopharyngeal carcinomas (GSE34574)PSAT1ASNSENOPH1MTRPSPHBCAT2ASLASS1
Genes (8): ASNS, ENOPH1, ASL, ASS1, MTR, BCAT2, PSPH, PSAT1
